Gene lists read by software from the paper's tables and supplementary files (Rummagene). Names were converted to human gene symbols, whatever the organism studied; row order is not kept.

Genes (9): ATM, CASP3, CDH11, EPHB1, GAS6, HDAC1, MCL1, RELA, SLC16A4
Column: v1.xml-Table_15_2-Mean_fold_change_SEM

Genes (7): ADSL, ATP1B1, ENPP2, POLA2, POLR3C, SMARCA5, TRAP1
Column: v1.xml-Table_15_4-Unnamed_0

Genes (6): ATP5F1B, DDX39A, MYH1, POLRMT, PSMC4, RUVBL2
Column: v1.xml-Table_15_4-Metabolites

Paper: PMC3744187
